Gene lists read by software from the paper's tables and supplementary files (Rummagene). Names were converted to human gene symbols, whatever the organism studied; row order is not kept.

Genes (531): SRRD, TAOK3, NOCT, ACTA1, MYO5B, NFKBIE, LPAR1, PHF3, FES, HDHD5, LUZP2, PSMG2, DHX37, HEXD, CEPT1, TUB, CEP20, OS9, COG7, TAF1, MPHOSPH9, REEP1, PA2G4, REV1, SETD6, GTF2B, SSPN, ECE2, NOC4L, SEC13, UTP3, SOS2, ANO6, MAPT, TRIP4, MAP1A, SCYL3, ASCC1, NUP88, TLCD2, RFWD3, BDH1, NCKAP1L, WDR18, RXRA, ANAPC5, STX18, SDC2, VWA8, TMBIM1, TTC9, E4F1, MMRN2, CHAD, TIFA, PCCA, PPP2R1A, RFC2, SHQ1, CD101, AFG1L, PPIP5K1, GADL1, SENP8, MYLK3, XPO6, PUS3, UCKL1, IBTK, SLC66A1, IFT57, KCTD6, KSR1, CDK9, RNF14, CBX1, SRSF5, MTCL1, PGGHG, CLCN1, NLRC3, WFS1, TACC3, CASP9, ACAP1, ALCAM, FHOD1, LIMD1, PODN, SYBU, HIBCH, MPL, MCCC1, CLGN, TASP1, GATD1, PAWR, RPA2, NCDN, ATL3, LGI1, TPM2, GNAI2, ARSG, HAUS8, ADCY6, UBE4A, CPT2, NEO1, PCF11, SMARCB1, AACS, RNF34, FBXO40, AIMP2, HVCN1, CAV3, ROCK1, DDX23, CBX8, MET, LUZP1, P2RY2, ASTE1, TADA2A, IKBKE, APH1A, TRH, DCLK2, SLC25A10, CCNA2, WDR24, CDC42BPA, LSM4, TBL3, DVL1, KMT5A, PWP1, NUP85, MCUR1, EXOC6, TRMT61A, DPH6, GID4, GRID1, DOCK2, THAP5, PRPF3, RAP1GDS1, SGF29, NDST1, ACLY, DUSP29, DGAT2, FBXO21, ODR4, GRIK3, NUDT3, PTPRG, TBL2, CSF3R, MCU, TMEM63C, PTH, PTGR3, VNN2, ZFAT, YIPF3, CDH11, ZC3H3, COG4, SF3B3, GAR1, ABI3BP, MUTYH, TSR1, ERCC4, MIEN1, NSMF, DCN, ESRRG, APBB3, NACC2, GNAQ, GPC4, TECRL, PSMD3, DDX54, WNK3, ITPKB, TMOD2, TFPI, RARA, ELK3, TYRP1, MTPN, SRSF4, TRMT5, CLCC1, DBNL, NT5C3A, MYOM1, CDT1, DCUN1D2, MYLK2, GPAT3, CSTF2, CNBP, IPO8, RPAP1, P4HB, BTG1, XKR8, SAP18, DVL3, WDR19, ADAR, RCAN2, GSTCD, PPIG, WIPI2, PDP1, ODF2L, GNPNAT1, CASC3, DHX38, HMGB2, TRAF7, ARL11, CERS2, WDTC1, ALPK2, MTUS1, SGK1, NUBP2, MLIP, SCN2A, BMP7, DPH5, FRMD3, BIN1, CIDEC, AKAP6, DCPS, DPF3, TRAK1, PPARA, ZYX, SGK3, CHAF1A, RGP1, TUBGCP6, SOCS6, WDR53, JKAMP, MYZAP, LSM11, NUP98, SPOCK3, EFEMP1, RAB4A, PIAS4, UBL7, TPGS1, UCK2, CNDP2, SYTL5, RNF8, CWF19L1, RBM38, ATM, MBD1, URB2, ENPP4, SPEN, MERTK, ASAH1, CDC16, NIM1K, TWF2, ACKR1, TAF1C, RAB6B, NRSN1, SMO, YIPF6, TOP3A, HCN1, PALB2, NUP54, NCLN, SND1, UCHL1, TOR2A, BSPRY, UBOX5, AQP4, PANK1, TAF8, KLC1, PHC2, LCMT1, PPP1R12A, GGACT, PMM1, CHD1L, TRPC5, UNC50, LCMT2, ELP4, GPAM, CLCN4, ETV6, ADCY9, ANK3, LRRC4, PSMD6, RNF10, TOE1, BRPF1, ATG12, COLQ, IRX3, CSK, ZC4H2, ARTN, ZNFX1, NCF2, PRDM2, BLM, CHPT1, ERCC5, HSPB3, UNG, MPRIP, CDK15, NMT2, YIPF5, SATB2, PRPF18, IRAK4, ALG1, MGARP, ZW10, MFGE8, UEVLD, MEIS1, ESR1, DAG1, PARVB, SGCG, FGF6, DDX11, HSFY1, OSER1, NFS1, TRAK2, VMP1, AFF3, OR5V1, ARL4A, GCC2, RGS12, PDGFA, FICD, TCEA2, PLCL1, MYH11, DHX8, ADCK1, CEP76, SNX33, NUP93, CHPF2, PALLD, SF3B4, CXXC5, VPS51, PALMD, SPSB3, SYNPO, SIDT2, FSTL1, COG1, VAMP7, BPTF, MKLN1, RBM8A, NFKB2, TIPIN, KLHL4, MEF2C, DDX49, CLU, SELENOP, CLSTN3, LDHA, DDB1, NIN, MYLK, NUP62, PPM1M, PARL, MED13, SCP2, CHMP6, RASGRP3, IL6R, FYCO1, COCH, PEX7, BAZ1A, TXLNB, P3H3, HDAC3, MMP9, ADGRG1, TTLL7, PPME1, TEAD3, ALG11, TMCC2, PUS10, FOXK2, DDX51, RAD18, BUB1B, PSMD2, WNK2, TNIK, KCTD3, MPI, EPN3, LPAR4, UTP23, LMAN2, MED28, UBXN4, REEP4, ASNS, PSMD1, HERC3, THOC5, ETNK2, SETD4, CKLF, PID1, ABCG2, RTN4R, PARP8, LSM12, CDKL5, FANCA, AKAP1, RBM7, DTWD1, RFTN2, FNBP1, MAGI2, EGF, BAX, KLHL6, LAMC3, MATK, NUP43, KMT2E, C1D, PDE8A, MKNK1, CCNB2, SHC1, EIF1B, ACOX2, RTCB, PLCB1, CPEB3, TTI2, BRAT1, SLC24A2, PCBP3, PCIF1, DPH1, CNGA1, TSHZ3, GPR20, SLC9D1, NOS2, SGSM2, MEX3B, CASP3, MAPK1, DLD, NPLOC4, PAQR9, ASB6, HGS, FEZ2, FMN1, YPEL2, XRCC5, TJP3, DACT2, AFF1, UCK1, CLIP4, DDX41, FKTN, FBH1, MYG1, CSTF1, ASB4, SLC24A1, SMG8, SCRT2, NUDT21, LAMA4, PTH2, DTX3, RSF1, CTC1, DCTN4, TGM3, PEX16, MYO10, CLCN7, SMYD5, SGSM3, CAND1, MED17, FAF2, ASB2
Column: pgen.1009270.s016.xlsx-Pa_mo_H_VS_Pa_mo_L_Network-Unnamed_1
Caption: (H), Pa.mo (L)—Py.ru and Pa.mo (L)—On.ta levels, respectively (correlation coefficient> 0.65, p values< 0.05) (**S3**)  The hub genes in some trait-related modules at the Pa.mo (L)—Pa.mo (H), Pa.mo (L)—Py.ru and Pa.mo (L)—On.ta levels.(XLSX)  Click here for additional data file

Genes (187): POP1, MTMR7, VWC2, GPRIN2, FBXO21, PSMG3, PHF13, SYNRG, RBKS, PPIP5K1, FRMD5, RNF43, RAB32, GFOD2, RSPH1, ABI3BP, SCN2A, NUBP2, TTF1, DPH2, ROMO1, NCOR1, UNC50, RCC1, SPRY3, TAF9, CASC3, RBM38, FEN1, RSPO3, SFRP1, SSNA1, LIN7B, AACS, AQP4, QTMAN, EIF3E, RWDD3, SDC1, BPTF, CHST9, EDEM3, CDYL2, FBXW2, ESR1, RBM8A, INTS7, CNIH4, HBEGF, FRMD6, TTLL7, CYLD, UCK2, BMP4, RGS16, CLSTN3, MTUS1, UBQLN2, PIM3, ARCN1, PLIN3, NRBP1, CKAP2, RFWD3, CPSF4, MED31, GALT, GUF1, BCL6, DYSF, CENPL, NOCT, RBM43, ACSF2, FNBP1, MEF2C, LMAN2, ASPH, PLCD4, TYW2, ETNK2, SBK2, HMGB2, H2AX, PPP2R1A, IFI6, ASCC1, SLIRP, NUP98, FAXC, PLEC, NSD2, MSMO1, WAC, ZFP91, ARL11, APBA1, TAB3, PKP2, SPSB1, ATP5MK, IFRD1, EGF, DAG1, MED20, NIP7, BOD1, KY, TASP1, ARMC2, PI4KB, PCGF6, QKI, SOS1, LMOD3, DCUN1D5, GSTZ1, KCNV2, MMP11, LAMB3, PHPT1, PPM1K, RELL1, RGS2, MPI, AVPI1, CAMLG, WWP1, TGFB3, MTX3, NETO2, RHOC, SAXO6, CMKLR2, PUF60, ALCAM, SCML2, DVL3, ERG28, MAF, DTX2, SLMAP, TOMM7, KLC1, VTI1B, FCF1, PRDM4, BAHD1, TFAP4, SHF, TET1, BSDC1, PAX6, FAF2, ALG2, CTC1, ISCA1, NTMT2, PGM5, CLCN4, IP6K3, ASPA, MSTN, BEST3, ASB1, RNFT1, SLC33A1, GPC4, NDE1, PLCL1, NAT8, DHCR7, UBXN6, HTRA2, AUP1, RNF8, CDK8, BTG2, CLCN1, CD2, KMT5A, RPS19BP1, FGF5, ELOA, CD38, UTP23, SELENOO
Column: pgen.1009270.s016.xlsx-Pa_mo_L_VS_Py_ru_Network-Unnamed_1

Genes (1171): RAB2A, CSF2RA, TYW1, CENPT, TAF5, HGS, HTR5A, HDAC9, COPB2, ACER2, CEP63, HPS4, TRIB2, STK26, ABCF2, MANEA, PA2G4, RERE, VDAC3, PTPRS, PGAP1, CUBN, DMXL1, SEC13, VAT1L, PPTC7, PER3, MON2, BCO1, AIFM1, TGS1, CLIC4, ZFHX3, PCGF1, PSMF1, PIGF, SPART, TTL, MKS1, EP300, BRD8, EGFR, SNX4, HTT, RPL14, FBXL7, SLF2, CBS, DCN, NCK2, TRAF2, CEP68, RFX2, NCLN, ABL1, MSH6, CHAD, TFG, RTCB, UFD1, ESAM, PPIP5K2, BICD2, LRP6, GNA13, FSTL3, PTAFR, RIGI, TFRC, CREB1, MED24, SUSD6, IRAG1, CAPS2, BUB3, EPAS1, DNAI1, DLG5, MYH6, DUS1L, ITPRID2, TOB2, KDM3B, COPB1, LIMS2, PTAR1, PYURF, DYRK2, NOL6, ERCC6, G6PC2, CPNE3, ZFX, POLR3E, PFDN4, XYLT1, MEMO1, ASB8, CDK14, ZFHX4, KMT2E, SIK2, TRMT44, CEBPZ, PRPF3, NPAS2, IGFBP3, ULK1, PCF11, TRABD, TTC9, DACH2, RAD18, PDILT, GRM8, TXLNG, HCFC2, CNOT6, NCOA3, PANK3, IRAK4, VEZF1, CBL, NBR1, NT5C, TRMT5, SRSF2, SLC46A1, PREX2, GATD1, MDN1, TSEN2, F13A1, P4HB, FOXP1, NCOA6, FGFR2, RUNX1T1, VPS53, SENP7, NEK8, ZMYM2, ELP6, LMNA, MYSM1, MIEF1, ATF1, C1R, KIF3B, STAT1, KALRN, SLC9D1, RPF2, DDR2, GLCE, RD3, NCOA2, CCNG1, WDFY3, PNRC2, RINT1, AGFG1, KCNS2, EIF3M, PPP4R1, WDR20, TRIP4, SIAH1, DET1, HERC1, UBN2, PPP6R3, HSFY1, KRIT1, TRRAP, OSBP2, ASAP2, CXXC5, TGFB2, FKBP6, CEPT1, TAMM41, MMRN2, TTC28, OTUD3, MAST2, THSD1, PDRG1, NAB1, SOCS5, TTC1, PIGY, SUMF1, CHD6, AASS, NFX1, INO80, FBXL5, PIGQ, ITGAM, POSTN, NIBAN1, POLK, ITPR3, NKAP, GAA, TIAM1, MAPKAP1, ELL, NPRL2, MYH10, EMG1, CNOT7, EEF1B2, SYNE2, EXOC5, FAT4, DMXL2, COG7, GGPS1, DHX8, BCL9, DPH1, LUZP1, CHUK, JADE3, SPC25, CDO1, KLF6, DDX23, CPNE7, ZMIZ1, DDX42, PTPRJ, PTPRC, RSL24D1, BIRC5, CENPF, TUSC3, BCR, ADCY9, RASAL2, NAA20, HRH1, SPNS2, N4BP3, TDG, RRP15, TENM4, SYTL2, SETX, ATF2, TRMT1L, SIK3, MIB1, POLR2D, JADE1, MECOM, BDH1, PANX2, HNMT, ADCY2, CASZ1, ACAA1, MIER1, LTBP2, LYST, TMTC2, TRNT1, ABCA9, SUSD4, FRRS1, PKN2, MAPK8IP3, ADCY5, PUM1, PDCD11, ZPR1, GSDME, GCC2, TACC1, ABR, TAOK1, DAD1, TAF4, TRUB2, DCUN1D2, ZFYVE28, IGSF3, CCDC88A, NOP16, BCOR, GRB2, NCBP2, HINT2, TCEA3, LIN54, ROS1, HIF1A, MYZAP, DGCR8, HDHD5, HELZ2, NHS, IBTK, WASF2, HACD2, P2RY2, MXRA5, PTPRB, HID1, CRLF3, EFR3A, MPHOSPH9, SEPTIN8, GIT2, INTS12, MTMR4, HAUS2, RAB14, SNX25, HOOK1, TRIP12, ALDH18A1, VPS54, NEMF, CRK, UBR5, DOCK8, SURF2, SEPTIN6, KIAA1217, OAZ1, CPED1, RHOG, KLHL8, SLC30A6, LATS1, RNF10, TSC1, EIF2D, NUP88, SP3, SIAH2, CASP8, VAPB, MTMR9, UTP25, CKAP5, TLN1, AMFR, NPAS3, PUS10, NADK, TRPS1, DNAL4, CILP, SOCS3, SOX6, GNPNAT1, CSPP1, DLL4, CRTC1, ALG13, TAB2, UBE4A, LSG1, MLLT1, SCRIB, GRB10, IFT46, LNX2, PKD2, BTAF1, ABCA2, MYO6, PIGX, YDJC, MAP6, ZZEF1, TCF12, NMT1, PALM2AKAP2, DCTN1, NDST1, FLNB, ZW10, SMG7, GAREM1, MBNL1, ARSK, PAQR8, CLSTN1, DBNL, MOCS1, WIPI2, DIP2B, ZHX1, PRDM2, INF2, MKLN1, FOXN2, CDC42BPB, LIFR, MED27, OGG1, ZMAT2, ROCK2, POLR2C, SLC43A2, PHF12, HIPK3, PHF5A, NR3C2, PIGO, EPHA4, STX8, DAAM1, MYOCD, CDAN1, NR3C1, DGKD, NSD1, KIF1B, DRG1, PRELP, GNPTAB, DCST1, WNT5A, FNIP2, SNRPD3, PPM1A, MDGA1, GID8, LDB1, MTX1, DGKE, SMG1, FNTB, CD109, AGO2, FBXO11, SMC3, PLCE1, ABTB1, PACRG, MLLT6, CRIPT, IDI1, SURF1, FSTL1, PIGH, EDN2, VPS29, NEIL3, MYO1D, BACH2, PAN3, AAK1, KCNA6, CWC25, HSCB, TNPO3, SLC25A16, LRIG1, LRRN2, PALMD, CYTH3, BTG1, VPS39, RB1, RAB7A, RBM12, SENP2, NDST2, SSU72, SLC30A7, CHAC1, CTBP2, PWP1, REEP3, MAML1, NEDD9, ANAPC16, STAG2, PGPEP1, BICC1, NR1D2, AATF, HPS3, ILKAP, HM13, PIK3R2, CPT1B, SNX8, AIMP1, CUL9, MRM2, INPPL1, NMD3, TUBGCP5, P3H1, UBE2O, EGR4, PDPK1, CRIM1, CCND3, RFC1, CDKL2, GRSF1, CLCN6, TMTC3, MPRIP, KDM3A, DDB1, DOCK4, CNST, CCNI, ANAPC13, MC5R, HECW2, TMED2, BRWD3, HMGXB3, DGKH, JAK2, POGLUT2, MAGI1, TRPC6, IST1, GGT7, SMCR8, PAK2, RBM33, WDR93, FAAH, TCF20, ACLY, CIB3, DPCD, NEK9, CBX6, RBM19, TRPC4, PIN4, ATF7IP, ECM2, MTG1, DPP7, AFAP1, PLRG1, AGO4, RAI14, RHPN1, ENOX2, SYNE1, TPMT, UTP3, INHBA, NLRC5, STRN, CFDP1, SNAI2, RUSC2, LAS1L, ADNP, PSMD6, DDX6, FZD1, EPS8, MARK1, CLIP2, PELI1, MRTFA, CD86, CHAF1A, NELFB, DAAM2, PRPF19, CKLF, DPH6, FRZB, OGA, JAG2, SPEN, NR4A1, LY86, CDK19, VMP1, SLC31A2, FNIP1, TWF2, TEAD1, LHX4, MTX2, CLMN, LAMA4, BUD31, SPCS3, FOXJ2, STT3A, GALK2, MYNN, EFNB1, AP2M1, GID4, AP2B1, GAB2, AKT1, STON1, MYH9, DEK, NFAT5, PEX2, ANK1, MFAP3, UHMK1, ADRB2, SMIM5, LZIC, FGD5, SLC66A1, PSMC3IP, GORAB, EPC1, FOXK1, NAAA, KMT2A, CDC42BPA, GDAP2, SON, STK4, PMPCB, EIF3D, WDR48, ATP7A, TJAP1, SKI, HMCN2, HEY2, STX18, DAPK3, PSME3, EHD4, KDSR, TTC19, POLR2L, TUBGCP6, GPR19, KMT2D, DDX21, C1S, REXO4, ITCH, TTPA, ANKS6, SMNDC1, FYN, PTK2, GNA12, RPN2, EIF3I, NOC2L, FICD, RHOU, EXOC6, SPON2, LSM5, SNX10, HIPK1, COX19, PDZD2, RC3H2, RCAN3, PTPRK, EP400, PYCR2, SOCS6, EXOC7, PUM2, PROS1, PSMG2, DENR, ZHX3, CLN8, PPIL3, PHC3, KDM6A, MRTFB, APH1A, LAMC1, BRPF3, EPS15, FNDC1, MGMT, PPM1G, EMC1, SUFU, HELZ, CHD7, BZW1, SYNE3, N4BP1, CAVIN1, FBXO7, PIGU, CNTFR, IDUA, MYLK3, TP73, CPEB4, SMOC1, RXRA, TTC21B, INTS13, MRC2, MRTO4, BST1, FMO5, PLD1, ABL2, VGLL4, TLK1, KAT6A, MARF1, SNX12, WDR81, BTBD3, MKRN1, DUT, DCTN5, SRBD1, RBM18, STK10, GNS, ETNK1, WWC3, ANO6, ASH1L, AIMP2, OTUD4, SDK1, CLCC1, CNPY3, NCKAP1L, RGN, JAG1, SKIL, AHR, CLCF1, KMT2C, FLII, C2CD5, MADD, NRG2, MMS19, CTDP1, KDM5A, RBL1, ZEB1, DPY30, TMC7, ESRP2, ABCA4, POMT1, TRIO, NRP1, LPAR1, FNTA, PDZD8, ICE1, GTPBP4, DIDO1, RNLS, GFPT1, FZD4, ALG3, CELF1, SPCS2, FZD6, MASP1, USP9X, EMSY, TBCK, SMG8, APLP2, PCSK6, PSD3, TAF8, RNF44, HIPK2, MAK16, PSMG1, COG3, DDX47, INTS14, PSMD2, TSR1, PIAS1, ASZ1, ANXA7, ATG7, FOXO3, HSPA5, LRIG2, KAT2B, ARNT, FHOD1, CD36, ATF4, MBD5, VAMP7, XRN1, TTBK1, PSMD3, PREX1, ROR1, RECQL5, FOXO4, PPIL4, UCK1, GPD1L, PTPRR, NOP2, PPM1H, UBE3B, EIF2A, WFS1, EBNA1BP2, PARP3, MYLK, BRD1, CCM2, HDC, JCAD, VIPR1, RIC1, DHX35, RBM17, PDE3A, IPO13, FAS, LRP12, MED30, NOC4L, FGF22, ITPKA, MDM2, GALC, SUGP1, MYO1E, MIER3, SMYD5, EXTL2, STOX2, KDM4A, ANKS3, XYLT2, NCBP3, MYOF, MPDZ, UST, PEMT, SMAD5, FEM1B, TYRO3, TNKS2, LYN, FMNL2, NF1, DTL, FASTK, CRKL, TBCD, MTSS1, TANC2, TEX10, CLPB, CDK17, CD2AP, PSMD7, CAPZB, PIAS2, GINS4, RHAG, PRR5L, EIF3L, LTN1, SYN3, TPT1, EOGT, GABPA, GLDN, CCNB2, B3GALT4, AP4E1, MCMBP, ZBTB2, NOP58, SVEP1, MACF1, RBP2, CNIH1, RAD17, DCAF1, H1-10, PPM1J, CDK6, RPP30, MYO9B, POLR1C, NEK7, RER1, NSG1, TMOD3, MED7, DOCK9, TELO2, TYW3, FIGN, ZEB2, UBXN4, ATL1, UQCC2, SULF2, WSB2, KIF5B, EXT2, HTD2, BEND5, PDE1A, BIRC6, TOMM20, WDR33, ADPRH, NR4A3, BICD1, IPMK, MYO9A, ASNS, UQCC1, ENY2, MSL2, FNDC5, WBP11, RFX7, ATXN3, HUWE1, TPD52L2, CHFR, PALLD, BAG4, CLCN7, LAMP1, MTO1, RAD21, TRPC1, PPM1F, SYNJ1, CDK15, LARP1, PLCB4, AHDC1, IRF4, EXTL3, CD46, RO60, CTSA, INSR, GPN1, RBL2, PNO1, PALS1, THYN1, PTBP2, GAK, MAML2, SNRPD1, RBMS1, NUB1, LATS2, COA5, ACOT9, TMCC3, SP4, MED1, SUPV3L1, NSA2, TPCN1, LIMD1, ELP4, MTPN, TTC3, CWC15, WWTR1, HDAC8, NHSL1, DMAP1, SYT11, PLCG2, MID2, HINFP, SLC44A1, UMPS, FUBP3, BTBD7, DVL1, NKRF, TENT4A, EPHA3, PXDN, HEG1, C5AR1, SGPL1, LCORL, MTCL2, MGRN1, ESYT2, SPTBN1, BCAP29, EPCAM, BRPF1, PTCD1, GON4L, BAG5, AFF3, TRMT1, NRBF2, PMP22, CHPT1, AP1M2, LMTK2, XKR8, ERG, INTS9, EMC6, BACH1, RASA3, MCM9, PTBP1, ARID2, FRYL, MFN2, MLLT10, RGS8, COPS4, CDCA7, NCOR2, LMNB2, SPOP, POLR3A, CHPF2, EEF1D, ASAP1, ABHD2, SPG7, ACACA, TET2, TBR1, CISD2, TECTA, LCMT1, WDR45B, MYO1B, VNN2, AHSA1, PDIA3, MYLIP, ST7, MITF, VPS4A, PBRM1, MFAP1, EEF2, APBB2, GATA2, VOPP1, NCOA7, NVL, IFT80, PHF3, VAV3, ARHGAP45, SNX29, TUB, TTC27, UTP11, MED14, BCCIP, ANAPC10, RAPSN, QSER1, RAB8A, TYW5, NUP37, TPST1, STAM, DCP1A, CRYAA, SIL1, AFF4, FLI1, MRC1, ZMIZ2, FKBP5, IFT54, PIGB, NOTUM, PSMD1, DUS4L, WDR4, CMTR1, CDK7, TSN, INVS, ASB7, LBR, TMOD2, ANO5, MCF2L, ABCA3, MMP15, CPT1A, CUL4B, BPNT2, CDC73, MGST3, PEAK1, MFSD6, COL4A5, AFF1, GLYR1, TMTC1, EDNRA, MAST4, PARVA, NAV3, YIPF3, PDIA2, ATP9B, SNRK, CEP85, CDH11, PTPRM, NR2C2, MYCT1, SETD5, NUDC, PDE7A, ELMO2, DDX17, BMPR2, C1QL3, COQ3, CBX7, MGLL, CGNL1, NUAK1, PRG4, POLR1F, CPSF4, DDX54, AKT3, PLAG1, NFXL1, BATF3, KCNK5, NFKB2, EBF1, GALR2, LYRM4
Column: pgen.1009270.s016.xlsx-Pa_mo_L_VS_Py_ru_Network-Unnamed_8

Genes (466): TTLL7, ROCK2, OXR1, EIF3E, DUSP29, MEF2C, TBX5, INTU, IFT20, RNF10, MBNL2, MED16, VWA3B, GRM4, PLPPR5, NTMT2, SYTL4, MED12, PRR33, PDGFB, ADGRG1, SCN2A, MAP4, ABCC5, TOMM7, UBTD1, ACSL6, VWA8, CHST9, KCNJ3, PSMF1, JMJD6, ROR1, HAUS8, PLK2, ANO8, XRCC2, MERTK, DDX41, NRN1L, HPS1, CPEB3, BDH2, RPL14, UBR5, ACTC1, GPC4, CCNG2, STK4, FBXO40, PPM1K, FAAH2, HERC3, FITM2, DYSF, SMYD2, IP6K2, STRN3, SLC51A, SOS2, DPP8, TMC6, SCYL2, SBK2, CANX, PRG4, WLS, RGS11, LLPH, NOMO1, NPC2, NAA50, WDFY2, AGL, WASHC1, HDAC7, PEX2, LIMD1, PBX3, LMOD3, NCEH1, WWP2, MIB2, ABI3BP, FAM234A, DTNA, TNIK, PIAS4, CLCN3, FBXW11, ACAP1, AKAP6, MICU2, SAMTOR, RFC1, TPT1, PGM5, NPTN, ACSL1, FBXO11, DDX20, FREM2, ATG5, DGKQ, E2F1, ENPP4, EDN2, ECPAS, FBXO15, ALG2, BLM, RFTN2, ITSN1, KY, AAR2, MALL, CLU, AFG1L, GPSM2, EEF2, RIMS4, NCOR1, KCTD8, ANK3, CLIP4, ASB2, LARP4, ATG9A, NDST1, EEF1B2, AASDH, CLCN1, ALPK2, CNGA2, MSTN, SIAH2, NUCB2, CXXC5, NRP2, PGAP2, NAT9, PCCA, NUP43, DCP1A, NEDD1, ALDOC, DPH7, DDOST, AFF3, EYA3, TAF1C, BTBD9, AQP4, UNC50, CMC4, STAT6, TMCC1, CASD1, PRKAG2, NIM1K, FNDC4, TRAM2, DECR2, TLN2, PCIF1, SLC61A1, GPAM, SNPH, VHL, CHMP3, DIP2C, PRCC, N4BP3, MLST8, NPDC1, ATE1, FRMD7, MYLK4, FEZ2, PI4KB, NFKBIZ, SP2, ALG5, COX10, PDP1, PDE7A, CDC45, EGR4, IDE, CDC6, PIGM, SCP2, AJAP1, IMP4, TPP2, SFRP1, TECRL, PPIF, TTC31, MTPAP, STRN, STT3B, XPO1, SRPK2, SOBP, CHST5, PPARA, FCSK, IFT57, RWDD3, EGF, NSMF, RASEF, STX7, AGO4, ERCC3, EPN3, NDNF, AKAP1, DUS3L, RBM38, RRP1B, OPA1, ACACA, RAB19, SLC44A3, SGCB, CDYL, ATF1, MLH3, RORB, STAU2, FSTL1, MATK, ACOX2, MRS2, MBD5, ANKH, LAMB3, BNIP1, TPGS1, STK16, TAP1, FMO1, BIN1, MCUB, WNT4, UCKL1, ENPP5, REPS1, COA5, CD38, UEVLD, WNK2, SRBD1, RAP2B, UBA1, XRCC5, ESRRB, ATG4A, EI24, TCF12, DYM, HYAL3, SNX33, PLCD4, MTRR, CNGB1, TTI1, CCNT1, ARCN1, ST3GAL5, ASB10, GBA2, DVL3, ADCY3, LMF2, HNRNPM, PPM1D, IGFN1, TOR1A, KIF7, ISOC1, SDK2, PACS2, IFT80, VRK3, HSPB3, LOXL3, FDX1, FRMD3, TAP2, ERCC6, SOS1, SLC30A4, CNIH4, KCNC2, DMD, ST6GAL1, TLE5, PERM1, BMP4, SMYD5, DKK3, NUDT3, G6PD, ESRRG, PEX7, RBMS1, EYA1, BCL7B, COX17, MTMR8, GP9, MEGF9, CAV3, MYOZ3, NAAA, PDS5B, SRSF5, TCTN1, PARP1, TLCD1, SLC25A32, FOXJ2, TRPV1, PDS5A, ELP2, TBL2, SPEG, MYOM1, DCPH1, SRR, EGLN1, DHDDS, CPSF6, PML, TOR2A, CLCN4, EGFL7, ESR1, ASB4, SMAD4, ABCA9, VASH2, SRF, DHX40, MYO5B, GGACT, LFNG, CLP1, CLRN1, ADHFE1, OSR1, ALDH5A1, MAU2, POP1, BCL6, NCBP2, BIN2, OBSCN, LIX1L, PSD2, MCCC1, SSNA1, MKNK1, AAMP, LIMD2, ARAP1, DTWD1, HDHD5, CDC20, PREB, GPR22, NOCT, SPART, SCFD2, DAG1, TKT, AADAT, MALT1, ST3GAL3, AP4S1, CUL5, ELOA, SRSF1, NFKBIA, IRF3, TANK, UTP20, MTCL1, HDAC9, PDE3B, IP6K3, CLDN1, PAQR9, GCC2, LRFN5, ROMO1, PPP1R12B, RCN2, ATAD5, TGFB3, RNFT1, GGA1, SIM2, FOXP2, MEIS1, CNGA1, PALMD, JMJD4, PCGF1, EPHB2, GRPR, CASQ2, GDPD1, TIMP2, TICRR, CUL4A, FYCO1, MYSM1, NBEA, PHF10, ARMC8, SCRT2, ASB14, NEDD9, PGAM5, PDK1, USO1, CYLD, OAT, DOK7, LIMK2, USP9X, ARTN, ARMC1, PPIP5K1, PITX3, JPH3, CNTD1, PTH2, WFS1, MAMDC4, SULF2, BRF2, ANK2, HK3, DHCR7, CIB2, TRIM2, AMPD1, SYF2, GAB1, ATF4, QDPR, SLK, KLF12, TUT4, ACE, CCM2L, TRAK1, MRTO4, HAND2, PPT1, SPSB3
Column: pgen.1009270.s016.xlsx-Pa_mo_L_VS_On_ta_Network-Unnamed_1

Genes (1128): GIGYF2, SP4, CLN6, DCUN1D5, TNNC1, MYOM3, PRELP, CELF1, WHAMM, XYLT1, SNX10, P2RY2, PSMD1, PTPRB, ALG9, SSU72, IPMK, DUS3L, DOCK4, METRN, DDX6, RECQL5, ELP6, FAS, AHR, PODXL, UST, GDE1, CMTR2, PCGF6, OCRL, NAIF1, IST1, OPHN1, P2RX1, NCK2, VEGFC, VTI1B, TTLL4, WDFY1, SGK1, SYT11, EPS8, STMN2, CDCP1, TMTC2, FMOD, SPON2, TEK, RNLS, BTBD7, STRBP, RNF41, IVD, RPP40, FGFR2, PSMD2, AHCTF1, ITIH5, HEYL, CDR2L, HMOX2, ING1, PARL, RASAL2, ACKR3, SLC25A16, ABCG2, AHSA1, SPCS3, TTC28, COX19, ABCE1, CFTR, HM13, MSL2, GALR2, RFX7, DGKH, OTUD4, FAT4, CPSF4, DENND11, SETX, MCAM, LRCH3, BRWD3, TMC7, PROZ, NCOA7, NAV1, PANK3, TTC34, GNA13, CASZ1, UGT8, CEP68, MEP1A, ATL3, LUM, REEP3, NKRF, GATA2, TCF20, SSPN, STAT1, MPHOSPH9, SDE2, DACH2, SDK1, SPTBN1, HIPK1, GSC, SOCS5, MLLT1, CLCC1, RER1, TSC1, PALM, TRIP4, TLK1, PEAK1, IFT54, RUSC2, EIF2D, HMCN2, PRR5L, BIRC6, NARF, TMOD3, PANK4, PPM1F, NSUN4, RBM18, NOL4L, BECN1, DMXL1, N4BP2, CMKLR2, WDR5, DOCK8, ARID2, CSPG4, PEPD, PTPRJ, VWDE, SFXN1, NDRG1, CEP63, ELOC, FGD3, C2CD5, DSEL, ESAM, FLOT2, SALL4, PTBP2, MYO9A, COPS5, RBL1, CCNG1, RHPN1, SURF1, BAP1, MYCT1, ATG10, RBMS3, MRTFA, UQCR10, CCT6A, PPP4R1, CPXM2, CDK1, SRSF2, OSBP, EXOC5, MORC2, GLYR1, CDCA7, FLNB, MYO10, DACT1, AUTS2, RSPH1, PSD, POLR1F, AFF4, PARVA, GNA12, INPPL1, DHX8, JCAD, SBNO2, BICD2, FBXL5, CCSAP, N4BP1, NAT10, MGLL, ITPR1, TNKS2, SDC2, PAWR, TIAM1, CPT1C, ENY2, FNIP1, ILDR1, DTX3L, RSPO3, ADCY2, PALM2AKAP2, CRTC1, HDC, PANK1, CENPV, DOHH, MAL, RXRA, TOMM20, PTGFRN, HCCS, STRAP, NXPE3, NPLOC4, HAGH, DMXL2, HCFC2, MIS12, SEPTIN8, PUS10, ROCK1, ABCF2, SYNE3, SLIT1, TELO2, EP400, GRHPR, ZZZ3, MDM4, BCR, WASF2, SGSM1, NFXL1, ADNP, EBNA1BP2, CNOT6, DGKI, CDC42BPA, DOCK5, RHOG, RIMS2, NEFM, NOS2, FKBP3, EXT2, KMT2C, UCK2, HIP1R, LUZP1, CRIM1, RGS2, CRY1, CRKL, MAGI1, MPDZ, DUT, GNAI1, LONP2, PIGT, TRADD, FGL2, GFPT1, SUN2, FBN1, CBLB, RAP2A, CCR10, NEGR1, RCN1, SHC2, NUDC, VPS29, ZP1, ID2, EXOC7, PLPPR1, IPPK, ZER1, WWTR1, PAQR8, ELK4, RARB, IRF4, SACS, ASAP2, CD34, MFSD6, CAPZB, ELK3, CD36, TMOD2, TESK2, CUX1, CKAP2, HNRNPD, ECM2, MYH10, SKI, PIGX, NPNT, XYLT2, TSHZ3, PPP1R12A, XK, ZEB2, CHAD, AIMP2, RDH14, PKN2, MYLIP, CREB1, SNRPD1, ATMIN, MMGT1, FBXO6, NMT1, PAX7, PARP12, TFPI, NTRK3, JAG2, NAB1, LRCH2, AOC3, CCDC88A, BMP2, NDST3, NOC2L, BBS4, NCF2, CLMN, TMX4, DDX54, RGS12, STC1, MED31, ANXA7, PDE2A, PAK2, TUBGCP5, LRIG1, DAAM1, TACC1, CLIC4, MAML1, OMG, LYRM9, SNX12, CBS, ZNRF3, ORAI2, SIMC1, NAV3, P4HTM, RBM12, FRRS1, RMP64, POLR2L, PPIL3, KAT6B, NTAN1, MDM2, MYADM, CILK1, SLC9D1, CHPT1, NRDC, CLN8, ANKS3, MFN1, RFC5, MAST2, ABCC8, PHF5A, LAMC1, MKLN1, RGS8, PFDN4, GEM, NECTIN1, MADD, MTG1, TBX3, TANC2, MRC1, XPR1, MAPKAP1, PGPEP1, NUAK1, CENPI, MAP6, CYTH3, CD86, RGS16, FAT1, FRZB, TBL3, RBL2, ATG7, ALG3, GREM1, CRK, ARL11, UCKL1, HELB, CWC15, ASAP1, SETD5, UBXN4, SPAG1, SYDE2, EPHB3, MYO5A, FAN1, MRTFB, NOS1, XPC, LMBRD1, TAF1D, CASP8, ABTB1, POLR3E, ADRA2A, RAP1GDS1, WIPI2, PIGC, CNIH1, MAST3, CRLF3, WDTC1, IDUA, MIB1, SBF1, HIPK3, MEOX2, TBCD, HSFY1, ELMO2, GOSR1, TIMP3, FMR1, SIRPA, TCHH, TTC3, IGSF3, LGI1, PROS1, RAI1, CNTD1, PGAP1, N4BP3, COG7, CISD2, WIPI1, SEC13, MGRN1, PSMG2, COQ8A, TPCN1, GAK, FOLH1, APBB2, PHF12, OAZ1, PREX2, DAAM2, TYW5, LIMS2, ACER2, UTP15, BACE1, ROBO2, MAML2, LAG3, PRRG4, CCN6, MYO1C, SPRY3, WDR43, HSCB, LPAR6, NRCAM, EIF2A, RAB15, PLAG1, NCKAP1L, CHUK, EFCC1, GPR63, TRIB1, HID1, FGF16, FZD6, DVL1, ANO1, HTT, ABHD2, STBD1, TYW1, MLLT10, MIEF1, FLI1, DCN, LYN, MED9, RFX2, MYZAP, NOC4L, THSD4, SIX4, VAMP7, ARHGAP45, PXDN, MID2, MYH11, TRIB2, NMD3, UBAC1, ASB5, ADARB1, ZHX3, ABCA2, NEK7, ZFHX3, CUL9, DUOX2, KALRN, TMLHE, BRD1, GRK6, PTPRG, CCNI, MTCL2, COL4A5, DRP2, UCHL1, WBP1L, XPO7, SF3B3, NEK9, ACOT9, SCRIB, ZZEF1, IFT56, BMP6, DDX23, PPTC7, MEF2A, LCORL, RGMB, EIF1B, ARNT, NRP1, DGCR8, BEX3, ACYP2, ITCH, NOD1, TCEA3, DIP2B, MTX1, JMY, TCEA2, MYEF2, PROCR, PLCE1, LRRC3, LRRK1, MYOCD, SPSB1, CBX6, UTP18, GNPNAT1, FBLN7, GNS, TTL, DGKE, LAMA4, MCM6, GPT, SOX6, KCNS2, SUPV3L1, HHIP, SRP68, EMG1, MED13, BAZ2B, VPS8, GPRIN3, GATC, MUC5B, RFC4, ZMYM4, DPH6, INF2, MARF1, LBH, PIGO, POLR3A, MYRIP, STON1, NCOA2, ABL1, SMG5, NR2C2, GSAP, PDE7B, AIMP1, NID2, VSTM4, RO60, FRYL, STK25, FCF1, RNF24, ARIH2, IL34, KIT, NTMT1, AIFM1, FBXW5, CERS6, ATF2, HACD3, RGL1, CCNY, MYO1E, FNTA, PHC3, SCD5, RBM17, CHMP7, CD2AP, MED14, SKIL, TRMT5, DENR, MAGI3, ST7, PLIN2, SRPRB, EIF3L, GID8, IRAG1, TIMM22, AKT1, MCM9, MTARC2, CD44, MAK16, SFR1, NID1, ADAM9, JAK2, NCOA3, DAPK3, COPS8, TPM2, STAG2, CILP, LATS2, RRAGA, PDZD8, HRH3, LSM4, ACOX3, CAVIN2, VGLL4, SYTL2, MANBA, AKT3, BRAT1, TMTC1, PUM1, DOCK9, LY6E, MN1, PTPRC, DPP7, RHOJ, CDK17, GAB2, DECR1, LSM6, ASB3, MYH9, CD109, TNPO3, EMSY, ATP7A, PLD1, RUFY2, RBBP6, FOXN3, ABI1, KANK4, PKD1, TASOR, HGS, ELL, NFYA, NEIL3, ESYT2, AHDC1, AQP9, MEGF6, ADCY7, AURKAIP1, CDK19, AGRN, CDC42EP1, ARL8B, FMO5, PNRC2, FNIP2, MDGA1, SIDT2, CSRP1, TWNK, DGKZ, SMCR8, CCBE1, KDM5A, TAF4, LENG1, KLHL6, FBXL7, PSMD6, SGK3, UQCC1, PKD2, MBNL1, ADCY8, FYTTD1, ANO5, LDHD, NCOA6, SASH1, CNN3, QSER1, DUS1L, PLCB1, FIGN, RGMA, EVC, SMG1, LMBR1, CNTN4, NUP62, TCAF2, CYGB, SPG7, TRNT1, HEY1, RD3, BPNT2, FHOD1, SRPRA, DEGS1, BUD31, ITPKB, KIF1B, FUT8, CLIP2, REV1, TTBK1, NFKB2, TPRA1, MFN2, ATP6V0C, MPRIP, NR3C2, BMP1, NPAS3, ERG, EHD4, PPIP5K2, MGAT3, ABL2, LRP1, MSH6, FOXO3, PIGY, CDKL1, KCNJ9, MIER1, SP3, ZMIZ1, PIGH, ILDR2, PLCB4, FGD5, NUBP1, KCNA5, SUSD6, SETD7, DDB1, CTBP2, RAB24, AXIN2, NEK4, SARM1, BATF3, YDJC, CLSTN1, QKI, CIDEA, HIPK2, BACH2, HTD2, PPM1G, MYO1B, NIN, KCNK5, CTBP1, BTC, PTAR1, HPS3, B3GALT4, PTK2, MRC2, MAST4, SSRP1, TRPS1, SMAD5, SLC25A26, MTPN, CNST, RNF25, IPO13, APLP2, ZFHX4, AGAP1, GON4L, XRN1, LOXL1, SENP7, COQ5, CLCN6, MMP2, NPTXR, IRAK2, SHQ1, BICD1, NCLN, IL1B, PCDH1, PLCG1, DNMT1, DOLK, TAF7, PRDM2, DPCD, LSM11, RAB7A, CPNE8, EFNB1, FOXK1, CLCN7, DEK, NFAT5, MAML3, MIP, NHS, AP2M1, WDR82, HINT1, BCO1, EIF3D, NSA2, PNO1, VWA2, TRPC1, PLCB2, VPS53, BHMT, RSRC2, PLRG1, SUFU, LMNA, APLNR, COPS4, BACH1, PDZD2, ELFN1, AP4E1, ITPR3, PPIC, PLCG2, WDFY3, RPTOR, CRBN, HAUS2, HIF1A, BMPR2, DDX42, RBPJ, KLHL8, DLL4, TLN1, MDN1, MTMR4, EHD3, GRB2, SPNS2, EMC6, MXRA5, CTSA, GMCL1, SLC43A2, AASS, RAB1A, ADRB2, ITPA, SMAD1, DLL1, RC3H2, TTC1, NOVA1, FZD4, SDC3, MSH2, EPAS1, POC5, PPM1L, UTP3, TRRAP, IAH1, GAS2, RNF44, MICU1, ZMAT3, ZMYM2, EDNRB, FARP1, RERGL, DRG1, MYLK, CDK6, CDHR2, STK26, PYGB, RERG, OSTC, RFT1, LSP1, LAMA2, HPDL, MECOM, PIN4, RAPSN, TSR1, PRR12, RCAN2, JAG1, MOB4, PTPRM, CCN2, SULF1, ALDH18A1, FGF18, FMNL2, FARP2, STOX2, CUL4B, DLG5, EOGT, LRIG2, BSPRY, ZEB1, FBLN1, LIMA1, FGL1, KDM6A, TRIO, NR3C1, HELZ, DACT2, MAGI2, ADCY6, ORC2, DTX1, AAK1, CGNL1, CAPS2, VDAC1, EDNRA, SETD2, UBE4A, CKAP4, GCFC2, BTAF1, PTBP1, DNAL4, MACF1, TRAF2, GCDH, ZAP70, FOXP1, GATD1, CBL, PIK3R2, SRC, AFAP1, NOP16, NDEL1, ITPRID2, NF1, FKBP9, PRDM1, SLC46A1, DCP2, ITPR2, LAD1, LY86, BAG5, UBE2O, KMT2A, CDKL5, NEDD4, HOOK1, UNC5D, DET1, SYNE1, NHP2, MYOF, ELMO1, MCF2L, NGEF, GFRA1, MYNN, SOCS6, NADK, PAN3, UPP1, WDR26, BNC2, DGKB, CNTN3, TMCC3, PDE5A, PDK3, MFAP3, ABR, HSPA5, CHEK2, LYST, PDGFD, STT3A, PIGB, ADCY5, ANKS6, ACTA1, RBM39, LMNB2, NCOR2, DGKD, KAT2B, PREX1, KDM2B, FNDC1, WNT5A, AURKA, PCSK6, ATG2B, ZFAT, NSG1, SLC30A7, RASA3, PSMD3, FZD1, KCNRG, WWC2, MON2, AMFR, RGP1, TTC13, LDB2, CEP85, HEG1, ENC1, RHOQ, MEMO1, DHX35, STK10, HDAC8, AFF1, GLRX3, LATS1, CWC25, LSM12, TFRC, FASTK, CDC42BPB, LCMT1, TRAK2, AUP1, RBM33, DDHD2, WWC3, RECK, GHITM, HSPA9, FYN, YIPF3, SELENOO, HEMK1, ASH1L, SEPTIN5, BTBD2, BRPF1, MAPK8IP3, CPLX2, FAAH, ACTN1, CDCA4
Column: pgen.1009270.s016.xlsx-Pa_mo_L_VS_On_ta_Network-Unnamed_8

Genes (539): GIT1, CLYBL, SBK1, FBXO21, EPN3, PDP1, LGMN, AFF1, IDH3A, PNO1, UBE4A, EPDR1, AKAP6, TICRR, PUS10, RARA, TP53BP2, TXNRD1, PLCL1, RXYLT1, SCP2, SEC13, NDE1, SMARCB1, FHL3, XPOT, ASB4, WDR43, CLSTN3, TES, ADCY9, RIOX2, NFKBIZ, ETNK2, LAMA4, NXPH2, NTMT2, COPB1, FYCO1, RTCB, PLCD4, CRADD, UBL7, TRPC5, PWP1, TRIB1, ETS2, NETO2, SLC30A4, TMBIM1, PPIG, TUB, GAR1, SNX33, PSMD1, TRAK1, N4BP1, CADM3, NCDN, STK11, ETFRF1, EXOC6, HAUS6, CEP85, PPRC1, CERS2, DHX37, CEP76, CLIP1, SRXN1, PIM3, WDR4, SLC43A2, IFRD1, MAFF, PALB2, MIPEP, RAB18, AMPD1, ASB6, UBE4B, ELP4, SRBD1, CHAF1A, SGSM2, NUDT3, TNIK, WFS1, AADAT, SCN4B, ACOX2, BRPF1, CUBN, ASB14, AP3B2, PAQR9, SUGP2, RNFT1, FCF1, DLD, KIF25, UCK1, PTPRN, NR2C1, BNIP3, SELENOO, GPD1L, UTP3, AACS, PEX16, NCKAP1, AQP4, RBM38, ITPKB, MKLN1, BTG1, SRRD, UCK2, AP1B1, CASQ2, TMOD1, WDR26, FHL1, DVL1, NLE1, PARP1, PALMD, BCAR1, SNX16, PPM1M, NCKAP1L, TRAF7, OS9, ELL, BCL6, BCAS3, KCTD3, TRAK2, PSMD5, HNRNPK, HDHD2, PRR5L, TIMP2, ANAPC5, ZUP1, AKAP1, MKNK1, PSMG2, MTUS1, CPSF6, BRAP, MCAM, GPAM, DRAM2, FBXO6, MAP7, FZD9, SLC25A10, PRR33, HEMGN, SLC25A15, CAP1, MAF, ASB12, CDC42EP4, FNBP1, ERN2, MEF2C, KCTD6, TAF1, NPLOC4, TACC2, CHERP, SBK2, RGP1, PRPF3, CREG1, NPFFR1, FSD1L, SCN2A, AP4S1, GFOD2, SLC44A2, WSCD1, TIPIN, ODF2L, HDHD5, ZFYVE28, ANXA4, LGI1, NUP43, RNF8, HK2, FAF2, PBLD, GINM1, GRIP2, UTP6, COX5B, NUP54, PLCB1, PCF11, LSG1, SCRIB, IGFN1, SRMS, ALS2, ALG11, SATB2, SLC25A27, KMT5A, CHD2, SF3B4, MYG1, AFG1L, HGS, ADCK1, TXLNB, SNTB1, ANK3, CBX4, PSMD3, SENP5, MIA3, PCIF1, POLR2L, FHOD1, NUP98, NPC1, CHPT1, C5orf15, MYO10, FBXL4, NEO1, ACVR1, DHX38, RBM43, ACLY, CAV3, COQ4, TUBGCP6, RTN4R, CTNS, ACOX3, SNX3, MYLK4, DUSP29, ANXA11, FOXD2, NRSN1, DVL3, YPEL2, KY, PDCD6, GATB, REEP1, PPTC7, WNT2B, RBKS, ARCN1, RAB3A, SMYD1, RAPSN, WDR75, ABI3BP, HSPB2, RAD1, SOCS2, ABHD8, KLHL8, VNN2, LUZP2, EYA1, STUM, GPC4, STAT3, COG4, REXO4, ATL3, NR1D2, MED28, SMYD2, SUCO, PDCD2, PDE8A, PERM1, TCHH, MYH4, MRM2, VPS54, MMP9, NAA25, MSTN, CNOT8, PRDX3, CUL1, IL6R, P2RY2, EIF1B, BTD, BACE1, NUP62, SERPINF1, MYBPH, BZW2, RBM20, LDHA, SYNPO, CSRP1, AP3M2, TGFB3, IQCB1, TOB1, HEPH, SNX29, PDS5B, MAP4, PSMD6, UACA, IFT80, IL16, TNNC1, APH1A, MUTYH, NRBP1, SRSF7, RAB20, NOL6, POLR1E, NAT10, SLC49A4, MFGE8, MED17, HBB, WDFY1, GRIK5, SAFB, NOCT, RAB14, UCKL1, TMC7, LIPE, CDT1, ODR4, GID4, RAD18, CLCN4, PIGG, MYOM1, HMCN2, GMEB2, BCAP29, TNNI2, MYLK2, LMOD2, CD38, NFYC, P4HA1, ASB2, ADPRH, VEGFD, JPH2, ASB10, CDC16, OSER1, TRMT5, SUN1, CLU, RAB30, BBS2, CBLN1, LIMK1, TSNAX, GPSM2, AHDC1, CDK1, ENPP4, WIPI2, SCYL3, RAB1A, ATF7IP, ADGRG1, KLHL7, RAP2B, UBXN4, DKC1, TBC1D32, NEGR1, TRAF3, TYRP1, PROB1, CCR10, FKBP3, CLCF1, TWF2, PPIP5K1, TNNC2, TBL3, ZMAT4, TFB2M, CLIP4, GTF2B, ANO8, MED12, CIDEA, PRELP, ELFN1, SPEG, MIP, CCNT1, CYCS, POGLUT2, EGF, ATP9A, ACACB, BAHD1, RORB, ESRRG, RBM4B, SRP54, DCPS, TRMT44, IRS1, NEFL, TENT4B, CHD6, P4HB, SRPK2, PGAM1, CTR9, DRC4, SLC46A2, RUFY3, MICU1, SPEN, DCN, NFKB2, IKZF5, CLCN7, COMT, CDK9, CASC3, PMM1, BIN1, CPT2, ATRX, CSTF1, NUP88, TNNT3, PHF13, WNK2, AMPD3, PRRX1, SLK, SLC66A1, IVNS1ABP, PRPF18, MYC, UGDH, DGAT2, KCMF1, PARVB, BZW1, UPP2, RFTN2, FBXO40, RAI2, WWP2, SLC67A2, UTP23, TFAP4, LPAR4, BRAT1, LACTB, CCNF, MSH2, DCUN1D2, TTLL7, ASPH, KCNT1, FNDC4, VPS51, NUDT21, DNTT, MERTK, ACAA1, TRIM8, GFM1, CLCN1, TIAM2, SHC1, FURIN, ZMIZ2, NUBP2, PANK1, RAB2A, DOK5, CTC1, SOAT1, TEX10, NDUFAF1, GSTA3, RIOX1, P2RX1, IL1R2, RXRA, NIN, DDX51, ESR1, CHPF2, LMOD3, MYOZ3, FRMD3, TLE5, PARK7, TRMT1L, CCDC88C, MMRN2, MIEF2, SETD6, RCL1, NUCB2, CAND1, PCCA, ADPRM, ADHFE1, CHMP6, NOC2L, RASGRP3, PSMD2, KLC1, NR4A1, GALM, ACTA1, NDST1, BEST3, SMOX, URB2, SOCS3
Column: pgen.1009270.s015.xlsx-Pa_mo_H_VS_Pa_mo_L-Gene_name
Caption: muscle phenotype-related modules (correlation coefficient> 0.65, p values< 0.05) (S3A and S3B Fig and **S2**)  Differentially expressed genes (DEGs) across altitudinal songbirds.(XLSX)  Click here for additional data file

Paper: PMC7793309 (part 1 of 3)
